Paper: PMC11149358
Gene lists read by software from the paper's tables and supplementary files (Rummagene). Names were converted to human gene symbols, whatever the organism studied; row order is not kept.

Column: fvets-11-1390473.nxml-Table_4-Gene_name
Genes (16): EGFR, HIF1A, MYC, ESR1, RELA, CCND1, MAPK1, CDKN1A, RB1, AKT1, FOS, TP53, MAPK14, MAPK3, STAT3, STAT1

Column: fvets-11-1390473.nxml-Table_6-Target
Genes (6): HIF1A, MAPK14, RELA, AKT1, EGFR, ESR1
